Paper: PMC11183053
Source: Rummagene, which extracts columns of genes from supplementary tables. Genes are given as human symbols even where the study used another organism, and not in the table's order.

Column: 44318_2024_101_MOESM9_ESM.pdf-8-Unnamed_0
Genes (16): ASH2L, ATF4, BCL6, CEBPA, CTNNB1, E2F1, FOXO1, FOXO3, GLI2, MYC, NFATC1, RUNX1, SIRT1, SOX6, STAT5A, TFEB
